Paper: PMC12533564
Source: Rummagene, which extracts columns of genes from supplementary tables. Genes are given as human symbols even where the study used another organism, and not in the table's order.

Column: sciadv.adv5189_sm.pdf-0-Protein_name
Genes (17): HMOX2 SNRPC CASC3 SLC7A5 SMCHD1 GCN1 USP19 DNAJB11 GTF2H2 SPATA20 NDUFV2 DDX17 THUMPD3 TRAFD1 VPS35 APEX1 AK7
